Paper: PMC8112230
Source: Rummagene, which extracts columns of genes from supplementary tables. Genes are given as human symbols even where the study used another organism, and not in the table's order.

Column: fphar-11-614024.nxml--Gene
Caption: The primer sequences for real-time PCR were presented in **Table 1**  The primer sequences for real-time PCR experimentsGAPDHTLR4HMGB1POSTNGRP78IL-6IL-1βBNPBIRC3CEBPBPTGS2CXCL5CD14FOSCXCL2CXCL12ICAM1IL1A
Genes (17): BIRC3 CEBPB POSTN NPPB PTGS2 GAPDH FOS CXCL5 CXCL12 ICAM1 CXCL2 IL1A IL6 TLR4 HSPA5 HMGB1 CD14
